Source: Rummagene, which extracts columns of genes from supplementary tables. Genes are given as human symbols even where the study used another organism, and not in the table's order.

Genes (21): BCL6 CCL25 IFIH1 DEFB1 C2 CD1B CASP10 CARD11 AKT3 CD9 CD276 IFNL1 C8G CCL20 CASP8 CD38 FAS CTSW TREM2 APOE C7
Column: IID3-10-43-s005.docx-0-Gene
Caption: the LASSO Cox regression (Figures 5A and S5A). The coefficient was summarized in Table **S11**  Supplementary information  Click here for additional data file

Genes (21): TGFB1 TNFRSF10B TLR7 IL1RAP SLAMF7 RRAD IGF1R SYT17 TNFRSF12A TNFRSF11A OAS3 LAIR2 KLRD1 TRAF3 RORA MASP2 PDCD1 LY86 SMPD3 LAMP3 ITGB1
Column: IID3-10-43-s005.docx-0-Gene_1
Caption: the LASSO Cox regression (Figures 5A and S5A). The coefficient was summarized in Table **S11**  Supplementary information  Click here for additional data file

Genes (73): IRF2 VIM JAK1 HLA-DQB2 PDGFRA LAG3 TWIST1 TNFRSF9 HLA-DQA1 TPTE COL4A1 HLA-B ATM ICAM1 LRRN3 HLA-DOB ZEB1 ICAM3 HLA-C HLA-F CD8A MRC1 TP53 CD40LG HLA-DRA CDH1 TNF TBX2 GZMB NOTCH1 HLA-DMA GTF3C1 PRF1 HAVCR2 ICAM2 MAGEC1 TIGIT IDO1 CXCL10 NFATC2 LRP1 CREBBP HLA-DPB1 ABCB1 HLA-G IGF2R CXCL9 TTK HLA-DPA1 ACTA2 HLA-DOA TGFBR2 CARD11 CD86 NLRC5 CD80 HLA-A TGFB2 C3 CTLA4 HLA-DMB PIK3CG HLA-E SMAD9 FN1 TLR4 HLA-DRB4 HLA-DQB1 CD274 GZMA CD40 IFNG PDCD1LG2
Column: IID3-10-43-s014.docx-0-Figure_2B
Caption: Supplementary information  Click here for additional data file

Genes (504): CCL23 CNPY3 BACH2 SELL FGF2 ETS1 ZNF286A RNASE2 SEC14L1 ITGA2B FRMD4A GPR27 CD14 S100A9 NKG7 ALDH1A2 MROH7 ALDH9A1 DBNL EDN1 CD300LF GZMA CCL17 CD27 ZNF263 CD3E ADRM1 LST1 ASGR2 FPR2 GADD45B STAB1 CTSS FUT4 DAXX C1orf54 DPYD FAM174B BTN2A2 UGT2B17 GBP3 ADAMTS3 CNPY4 LRP1 PHRF1 BCL2 BRAF ESAM CCR7 PROK2 CREB1 GPR183 ALDH3A2 MMP25 IGSF6 NR4A3 HSPA6 ENG FPR1 GABARAP DLL4 CRYBB1 AKT3 CCR2 BCL7A DAPK2 EIF4A1 RGS1 FSTL1 CHST12 CD4 GLS2 SPIB DAB2 PAMR1 NCAM1 PDIA4 TYRO3 SPP1 CDK5R1 FZD2 GPX1 BRIP1 PTGS2 GNG7 TIMM13 MAGED1 AKNA GNLY HAL KRT80 EAF2 ADA2 LILRA5 YBX2 TAGLN ANGPT4 KCNG2 TOP6BL SAMSN1 CSF2RA OGT LMNB1 FOSL1 PTGER2 MSRB1 IL4R ISM2 ADGRE1 DIPK2B FOSB CD84 ARHGAP25 CD79B KIRREL3 HIGD1A DEPDC5 MANEA PRC1 NCR1 BTNL8 CLEC1A CETN3 ESM1 KDM4C NPL FZR1 CNR2 KIR2DS4 DUSP2 GZMK ADGRE3 S100A8 EMP3 IGF1 GEMIN6 TRAT1 ITGA9 MS4A6A BMX SLC6A4 PTPRB SLC15A3 COL6A1 RTKN2 MMRN2 NFATC2IP ITGAM CHST7 HOXA1 SIGLEC7 GASK1B CNR1 MS4A2 CD1D FADD CD101 GRB2 NIPSNAP3B BLK CCL13 PEAR1 H2AC8 KLHL7 ABCB4 CPM PAX7 UPK3A DACH1 ASGR1 DDX17 VNN1 MMP12 ST3GAL6 CLIC3 PILRA CSE1L P2RY14 TMED2 CBX6 MICAL3 KRT23 HHEX CCL4 FCAR GREM1 EXOC6 TIE1 DPP4 VEPH1 FAM124B CD83 MS4A1 TEK CXCR2 RRP12 CCL14 CTSG PTGES2 CCR10 CSF3R BCL6B AIM2 KANK2 FRAT2 IDH3A RPS9 IL3RA PPFIBP1 SIGLEC8 LCK KNTC1 C1GALT1C1 LRRC42 FES S100A4 LRRC32 CFP KIF11 VWF SPAG4 PTRH2 KLHL21 CYTH1 FCGR2B FTL GPR18 SLC12A1 ESCO2 IGFBP5 CDH5 MAP3K13 KIR3DL2 IL32 BTN3A2 C1orf162 ATP5F1A STEAP4 ICAM2 SLC18A2 TNFRSF10C FUT5 CR2 PSAP CD200 CXCR1 CD72 TGM5 CD3G PSAT1 LAMP2 FCGR3A B3GAT1 CDC5L MAN1A1 RAE1 COL6A2 GPT2 FOXP3 CD2 LGALS1 AHSA1 CD8A CPA3 CD36 CLEC10A LDB3 KDR RPS24 CCL26 CD300LB KIR2DL3 EMCN APOBEC3A GPSM3 TEP1 EGR3 IRAG2 SIRPA RDX ZAP70 CLEC5A ETV3 PDPN MYCT1 ARHGAP15 HSPA4 CD1B ACP5 IVNS1ABP INKA2 TACSTD2 SYNM PDK1 CD69 ITIH2 FASLG MAK CD22 ABTB1 AMPD1 C5AR2 KIR2DL1 FFAR2 AMT GZMH CCL1 SERTAD2 PDCD6 BIRC3 RNF141 VCAM1 CREB5 CLEC14A ABCB9 CDA FABP1 RPS7 CCNB1 CD109 ERBB3 HK3 MICA AIF1 CDH2 F11R RETNLB PGF PELO MPL SCN9A HRH1 EXO1 PARVG RNASE3 NUCB2 PRSS23 CAPZA1 UBASH3A BEND5 SLC7A7 ARL1 CD19 CD180 MAPK7 ADAM28 INPP5F CAVIN2 HTR2B NUF2 ADRB2 RAB38 PDE6C CD1E ROBO4 IL12B LILRB5 RAET1E CD38 OFD1 CCT6B MC5R MPZL1 TNFRSF17 MNDA COL3A1 SIGLEC9 S100A12 LAMC1 CD86 BMP6 MZB1 RRAGD PKD2L2 RASGRP3 CLIC2 KLRC3 CCL3L1 ITGA4 IL5RA ACVRL1 DCN CLEC9A SHANK3 HHIP CCL22 LCORL PDCD1LG2 ARHGAP22 CRTAM ATIC CCL21 CD3D IL18BP LIPA KLRC1 TCL1A IL2RB ACADM PLAU CCL20 MINPP1 CD209 FUCA1 DEFA4 SHE FCRL2 SDCBP CD37 CHST15 DGKH CCL5 ITK NRP1 CCDC88A TREM2 COL1A1 THBD PALMD MEP1A BASP1 GPR65 MFAP3L CARD8 KLRG1 MGAM FCGR1A CMA1 HNMT NAALADL1 CD1C AXL CXCR4 NME8 CD33 RALB DHRS11 GIPR CSF2 FCN1 PNOC CCL18 PDCD1 CLTB CDHR1 ADGRL4 MMRN1 MRC1 CRTC2 ST6GALNAC4 ST8SIA4 KIR3DL1 PRDX1 CEBPA CTSZ IARS1 FGF18 APLN CRTC3 LGMN CD1A HECW2 CYRIA L1CAM MARCO AMPD2 CDK5 ALOX15 MICB CLEC17A AHCYL1 IL10RB PIK3IP1 GFI1 DENND5B S1PR5 HSPB6 KLRF1 FABP5 PLEK CSF1R CXCL1 CASP5 TTC38 PTGIR CLEC4A NCR2 ZNF135 PLXNA2 MAST1 BST2 TSLP RNASE6 AQP9 BCL6 FN1 KIR2DL2 REN HLA-DOB EIF1 FERMT3 FCGR2A WNT5B ITGAL
Column: IID3-10-43-s015.docx-0-Metagene
Caption: expression profiles to estimate the relative abundance of each TME cell subtype. 27 (Table **S2**)  Supplementary information  Click here for additional data file

Genes (24): NLRC5 TPTE MAGEC1 CDH1 ATM TLR4 LRP1 HLA-B CREBBP ABCB1 CARD11 IRF2 LRRN3 JAK1 TTK GTF3C1 FN1 MRC1 PIK3CG NOTCH1 C3 TP53 NFATC2 IGF2R
Column: IID3-10-43-s006.docx-0-From
Caption: TME infiltration cell levels and highly mutated immune gene expression (Figure 3F and Table **S8**)  Supplementary information  Click here for additional data file

Paper: PMC8669697
